Gene lists read by software from the paper's tables and supplementary files (Rummagene). Names were converted to human gene symbols, whatever the organism studied; row order is not kept.

Genes (11): HDAC1 HDAC2 HDAC3 HDAC5 HDAC6 HDAC8 HDAC9 SIRT1 SIRT3 SIRT6 SIRT7
Column: ijms-23-09790.nxml--Member
Caption: into four classes based on their sequence and tertiary structure homology to yeast HDACs (**Table 1**)  Classification of HDAC family enzymesHDAC1NucleusNucleus/CytoplasmHDAC4HDAC6SIRT1CytoplasmMitochondriaHDAC11

Genes (13): HDAC10 HDAC2 HDAC3 HDAC5 HDAC7 HDAC8 HDAC9 SIRT2 SIRT3 SIRT4 SIRT5 SIRT6 SIRT7
Column: ijms-23-09790.nxml--HDAC_Class

Genes (5): HDAC1 HDAC11 HDAC4 HDAC6 SIRT1
Column: ijms-23-09790.nxml--Human_Protein

Paper: PMC9456231
